Gene lists read by software from the paper's tables and supplementary files (Rummagene). Names were converted to human gene symbols, whatever the organism studied; row order is not kept.

Genes (167): NPIPA5, LRRC73, TXK, TIPE1, TGM2, PIKFYVE, DCLK1, FAM110B, PRR23B, SACS, C2orf72, SEMA3C, CRYM, TMEM263, CIBAR1, ABO, AFP, NDST1, MRAS, ANG, S100A14, INKA1, CDK14, C1R, METTL21A, SLFN5, WDR62, ASIC2, UGT1A8, MB21D2, H4C11, TVP23C-CDRT4, NTRK2, AKR1B10, CIMAP1D, FMO1, ZNF497, SMG5, CHST2, TSC2, PER3, ARL17B, MGST1, NANOG, MITF, CALHM6, CNTNAP3, PPP1R12B, ADAMTS9, SH3BP5, ANKRD36, CEP85L, SLC7A4, SAP30, PLXNA4, NPTN, ODF2L, AMZ1, AFF1, AGAP9, ITGB8, SUSD2, HSD17B2, SLC7A2, SFRP1, FCHO1, PLIN2, QPCT, ARGLU1, CAPN3, ADAMTS14, SLC25A27, GPR135, PRPF40A, NCK2, ANKRD36B, KLF17, CEACAM6, COL12A1, DBNDD1, RPL32, CFLAR, AKR1B15, JAZF1, DHRS9, PDE8B, SESTD1, PTPRU, LRP2, AZIN2, NUDT4, BAIAP2, TMEM106A, ZGRF1, CCNO, ACP5, SKI, SCUBE2, ZBTB1, GSG1, LMCD1, AKR1C3, FST, ABLIM2, ALDH2, LDHAL6A, RASGRP2, TNNT2, ABCA9, TMEM108, UGT1A6, P3H2, HPGD, AQP5, ZNF710, BDKRB2, RAI14, MRPS16, AVIL, SERPINB13, H4C12, P4HA2, SEMA6C, SLC1A1, MAP7D3, GPC4, SMG1, TMEM64, PLEKHN1, ZNF846, RASGRP1, NELL2, KIF3C, RAC3, FKBP7, CEP170, BMS1, PDZRN3, NYNRIN, LURAP1, IRX2, KHDRBS3, LRRC37A2, NBPF3, SEMA4F, GALNT14, HGD, AHNAK2, PPAN-P2RY11, PDE4DIP, FBXW10B, GPR75, EFHD1, SYNPR, NPHP3, TTC22, FAT3, BMAL1, AKT3, NEK3, CCDC3, BMP8B, DPYSL2, RASSF9, GMPR, JAM3, RIMKLB
Column: iovs-63-8-7_s005.xlsx-mRNA_epithelium-GeneSymbol
Caption: respectively. A complete list of deregulated mRNAs in epithelium and stroma is shown in **Supplementary Table S5**  Supplement 5

Genes (1474): POT1, ZNF789, H2AC1, DUSP4, LYNX1, HIF1A, DMKN, NPM1, PDSS1, BAX, CACNA1H, CHML, BZW1, ABL1, VAV1, SLPI, BCL2L13, KIF23, SOD3, CCDC59, TYMS, EXTL2, HHAT, ZNF503, WNT3, FUT3, RHOQ, TPM4, NSUN7, SLC4A11, ANO1, HTRA1, BAG2, ADI1, NKX2-3, NEBL, CKMT2, STK39, OR5L2, SCARA5, DNAJC2, IFI44, CCAR1, NFIL3, PROS1, NAPRT, SBNO2, CEP135, SIRAL2, PLEKHG2, SSPN, FBXO41, KTN1, PHF14, PODXL, MAB21L3, DOK4, CYRIA, RAI14, CRELD1, METTL1, KAZALD1, PCYOX1L, FST, HOXA9, PLCD4, ASPHD1, SH3GL1, EGFL7, KRT13, TYSND1, WARS1, SECTM1, GJA4, ZNF420, PLAT, KRT39, AGO3, NABP1, UVRAG, STS, TMEM38B, NCOA7, PATL1, LRRIQ3, FNBP4, ZBED8, GCFC2, TCEANC, BTN2A1, PLIN2, MUSK, MAP4K2, LPAR1, RPL27A, CFL2, ANKRD37, FCGBP, CYP2B6, GEM, CIMAP1D, HRH1, WDFY4, TEX30, SAA2, RPRML, MRI1, CEACAM1, RPS6KA5, USB1, CNTNAP1, CLIP1, AHI1, P4HB, ZNF10, NLGN4Y, DOK3, SLC35F2, CIDEB, IL1B, TP53TG3, SLC23A2, TEF, PLCD1, TOMM40, HSPA1A, EFEMP1, PRPS1L1, CADM1, MPIG6B, GBP3, LNPEP, PLEKHB1, MMAA, C1S, THEMIS2, SP140L, ADPGK, GDF15, MPPED1, LARP7, MOCS1, JADE1, RNF38, NR4A3, ATL3, ELOB, ATP11C, PPM1N, PAIP1, IVL, SPAG9, TGM2, PCDHGC4, NMI, LRRFIP2, TBC1D8, ZNF264, KRT6A, TMED5, MED31, NBPF11, SRGAP2, PLB1, SEZ6L2, PPP1R3B, MOCS3, FGFR2, TMEM86B, SCAI, DCAKD, PRR36, RAP1GAP, RGS10, CD164L2, MID1, PDE7B, CRABP1, DPYSL4, BNIP3, SRRM3, KRT19, TAP1, ABCC3, EML1, NF1, RAPH1, PIGV, RELB, L3MBTL4, VSIG2, C14orf132, LRR1, GPBAR1, SPTLC1, RAB32, HSD17B8, TBXAS1, SIDT2, NTRK3, LRATD1, WFDC2, CRIP1, WDFY2, SMOC2, CCDC18, NPM3, ENDOV, SMARCA2, GLRX, FBXO6, C1R, ZNF30, CCDC88A, DOK7, SIGLEC15, AIF1L, PRDM1, STAG1, TIA1, HCFC2, TMF1, VAMP2, NUTM2B, TUBA3D, RPL32, MORN4, TCTA, VASN, MSH5, SLC16A12, CPLANE2, ZBTB24, PCSK5, HAPLN3, LTV1, JRK, MAP3K20, ROBO3, PARP9, CD99, GLUL, FAM107B, AKTIP, EFS, CPEB3, MYBPC3, GRAMD1C, MAP9, MOB3C, SLC25A15, PARP12, ADCY3, RPGR, ZYX, KRTAP3-3, RBPMS, ARAF, SLC46A1, RAP2B, E2F4, DYNLT3, E2F1, SPRR2A, UCP3, SMCR8, CHST6, MTCL2, LRRC2, STK35, RORA, PHC2, LIMK1, AKT2, APOL6, LEPROT, ERICH4, GTF2IRD1, PLCB4, PDZK1IP1, RAB31, THBS4, BCLAF3, SERPINB13, ISG15, LFNG, MAPK9, E2F3, JAK2, ZNF112, LYLDT1, RASGRF1, PRSS27, SH3BGR, NLK, RNF213, PMF1-BGLAP, COXFA4L2, PLEKHM2, RSRP1, S100P, ETS2, ZNF276, ZNF507, ANK1, PRXL2C, RRAGD, SAMD9, TMEM116, FAXDC2, SYTL2, GABBR1, ZC3H10, PGS1, TRAIP, LYRM4, AVIL, GPRIN1, ODF2L, PPP1R1C, ANKRD20A1, DLK2, SNCB, TENM4, NRIP1, IFIT3, SLC15A3, RCN1, DPP6, TM4SF1, CSRNP3, ACKR3, ZNF425, OXR1, C2, TEAD4, ZNF717, PITPNC1, PALB2, AP5Z1, TNRC18, PTPRK, TK2, PPP6R1, UBXN11, DUSP26, ZNF578, FFAR4, PDK2, ZKSCAN1, BASP1, S100A5, IFI16, AQP5, H2AC6, CNTNAP2, STON2, RTN4RL1, ADARB2, SLFN11, SH3KBP1, KLHL28, IER5L, C21orf58, ADORA2B, IGFBPL1, PRSS22, BAZ1A, CYCS, ITGB6, ARHGEF1, NOL10, ING3, CXCL1, TAP2, ERCC6, FHL2, ZHX1-C8orf76, NAB1, ATAD3B, TSR1, ARG2, CLUH, BHLHE41, ARAP3, YBEY, COL4A2, RFC3, TMEM87A, CCDC146, KRT16, COXFA4L3, ERCC2, OSCAR, CENPN, TMT1A, TRAF3IP2, MGAT4B, VEPH1, HAUS6, IDS, BCKDHB, LILRA1, ACSL3, KLC4, SLC36A4, GGTLC2, SKP2, CEACAM7, FTO, BGN, WDTC1, NUAK1, MAD2L2, MRPL15, PLXNA1, LCN2, MT1F, MAPDA, RBM19, F2RL1, CNTN4, RIC3, EML2, RETSAT, CALML4, FMNL2, DAPK3, MMACHC, COTL1, CLEC4A, H2AC7, LPA, SLC67A1, SLC48A1, B2M, ADM, ID2, MIEF1, ELL2, TENT5C, MAP7D3, ISG20, NTRK2, SOX9, ZNF883, PKD1, CCDC112, SOD2, ADRB1, GSTT2B, PHKB, ECM1, IL1RAP, IQSEC3, AMACR, DLGAP3, SOCS3, GALNT14, RAB2B, KCNK15, NCLN, EEIG2, ZMYND12, DCP2, SANBR, ZNF248, PFKFB3, MPP7, BATF2, PRELID3A, CRTC3, SLC13A3, CCDC14, SLC18A3, SNCA, C3AR1, KIF26A, CD40, METAP1D, DTWD1, COL4A4, TMEM158, IDO1, SFRP1, ZBTB3, NMNAT1, DSEL, CREBL2, HMGA1, ALDH6A1, GDNF, SPNS2, RAB27A, IL4R, RTL10, CXCL16, STK24, MTHFR, ENPP4, LBH, RBM4B, WDR45B, IGFBP3, PPP3CC, TRPV2, SLC6A8, CIBAR1, CT47A11, ALDH3A1, SLC16A11, VWA1, ALKBH7, GOLGA4, CYP17A1, SLC6A6, NAA16, EGFL6, PML, ATP10B, RHOU, ARID5A, PTGER4, OGFRL1, NOP56, KIAA1671, LRRN3, C5orf58, ANGPTL4, PPM1L, STOM, ZNF593, ZSCAN20, PTGS2, FOXK2, TGFBRAP1, MED23, STAU2, BCAP29, KRT4, RBMS1, EYA2, IFFO2, LIMA1, SRGAP2B, MICOS10, STAT1, DBP, KCP, CACNA2D3, GNG13, HYDIN, XAGE2, DUOXA1, FSCN1, FAM3B, SLITRK6, MBP, GPATCH4, MRGPRG, ESR1, RAMP1, KPNA1, SCN4B, PLXDC2, DCLK2, ARSG, ENTR1, CPAP, SNX10, CANT1, ZNF275, BIN3, PPP1R36, THAP2, RGS16, CCDC7, PER1, NLGN4X, ZNF518A, TUBB3, MC1R, TTC7B, IFI30, TNNC1, MEIS2, TRMU, PDE4A, MPP3, RPL22L1, MRPL9, CDH5, LRPAP1, BEND7, GSDMC, ZFP2, CHDH, KRTAP19-8, STX7, DNAH14, OTULIN, MSANTD3, THBS1, LAMA4, BET1L, LAP3, MICB, S100A16, CASP5, ANKRD6, ABCD3, ABHD14A, RABGAP1L, KLK6, SNAPC1, TLDC2, ATP11A, HAPLN2, KLHL27, MEMO1, KATNB1, NPIPB9, TTC39C, IL15RA, IL17RA, NFE2L3, IGLL1, CA13, NSD2, XAF1, MT2A, TRIP13, GOLGA6C, SH2D5, MARCHF6, AREG, PLEKHG4, THOC2, TNFRSF14, BDP1, ZNF287, RPL28, CPE, ATP13A2, DBNDD2, CCND2, RAC2, PDLIM7, PI3, ANKH, OSR2, S100A8, MAP3K8, PET117, CEP290, MINDY2, SLX4IP, SVOPL, TBATA, HPRT1, RPS28, CNKSR3, RAI1, HERC6, CC2D2A, MTURN, SLC35F3, COL8A1, SERPINA1, FANCA, AP2A2, LY6D, MMP28, WNT4, CABYR, DCBLD2, MANSC1, SCN3A, MTFP1, DRC11, HILPDA, CHST4, LYN, FUT2, CHODL, KMO, BAIAP3, DZIP3, TCF7L2, CCNL2, ST6GALNAC5, HYAL4, PXN, PGF, MT1M, ARRDC3, STN1, IDH2, MAFB, SLC9A5, SHISAL2A, IER3, CAMK2N2, CDC25B, PRR7, KANK1, OSBPL8, DGKD, S100A9, RALGPS1, GPR179, PLEKHO1, KCNIP3, C2CD3, NFKBIE, ZC3HAV1L, NYX, PLIN3, ZFP14, HENMT1, DAPK2, PVALB, ACSL5, RASD1, CASP4, MMP9, PRXL2A, ALDH7A1, SPARC, HCAR1, ITGBL1, FZD8, ZNF581, KRT83, ID4, PMS1, CD209, DUSP8, HLA-F, METAP2, SAA1, FGFR4, NPHP3, HOPX, NRP1, CEACAM6, EVC, EXOC6, ZNF865, TPP1, DIXDC1, PRR21, MDFI, ZNF598, ZFHX2, EIF2S2, PLK2, CAPN10, ELFN1, SOAT2, SYNJ2, IFT81, DYNC2I1, WFDC3, ASAP1, AMPD2, RAB6B, UGGT2, TDG, GRB10, PALMD, CFLAR, RND3, CCDC82, KBTBD6, RPS6KB2, NOP16, FRMD4A, TMEM86A, NFYA, SH3PXD2B, TMEM63B, MT1A, RPA4, ZBTB25, DMAC1, CFAP251, ACTL6B, CRYBB2, SSH2, TCOF1, PKN3, DCUN1D5, SSH1, NT5E, ADAMTSL5, TOP3B, LEPROTL1, SIRPA, POLH, THOP1, MSI2, CFB, PER2, HSH2D, DONSON, HS3ST6, CYP26A1, LEFTY1, IKBIP, FBXO15, KLRG2, KANK3, STEAP3, LRRN2, SPRR3, MGST1, SBK1, SPECC1, SEL1L3, FAT3, ENTREP1, HECTD2, TBC1D3B, MGARP, CCNJ, GPR12, CCDC177, SKIDA1, RNF126, MFSD12, COMP, MAML3, ABI2, SOWAHC, COL16A1, SELENBP1, PGGHG, CCDC121, XPNPEP3, APOL1, CLSTN3, FRY, ATP10D, COX4I2, BMP3, CPNE5, TMSB15B, PHKG2, NBEA, MT1HL1, FGF12, ATP6V1G2, SLC35A3, CPXM2, MTDH, RIPK2, NOBOX, TTC21A, MAPK10, HMGB3, TMEM132C, ZBTB10, ABO, GRK4, SLC22A17, FLYWCH1, TBC1D3C, LDLR, ANKRD23, PDIA5, MERTK, ATP13A3, MT1E, NAA25, PUS7, MAX, PTGS1, VAPB, EEF2K, PAK1, TULP4, SLC38A6, AKR1B1, BCL3, F3, SLC39A14, C4B, ZNF132, MYLK, PREPL, HNRNPC, HIBCH, CRYM, MEIG1, CH25H, CEP152, MPPED2, ACTN1, PNPT1, FAM20C, EXT1, ANGPTL7, SPRR2E, SGO2, TPPP, PCK1, DDIAS, TSPO2, PLXNA3, FKBP11, TCERG1, ALOX5, SLC39A8, QPRT, ARRDC4, KRT15, NMB, CCT2, CBFA2T3, DEGS1, BLTP3B, NOP14, THUMPD2, RCBTB2, CBX5, SLC25A37, NEK3, MUC6, CAMK2D, NAPEPLD, TGM1, SPARCL1, SLC16A2, ZNF322, PRKAR2B, ANO6, RUNX1, SC5D, ZNF594, PRAC2, DHX32, VLDLR, HNRNPDL, CDC7, KCNJ2, SLC7A8, TNFRSF12A, DOT1L, ADAMTSL2, SHC1, LETM2, C16orf46, GRIN2A, GPRC5A, IL1R1, ZNF177, ICAM2, PHTF1, DAPL1, LTB4R, WTAP, GNL3, OBSL1, KRT14, BCAS1, SLC38A5, PCGF6, ARHGEF3, NACC2, CCDC71L, SRSF10, RCL1, SERPINE2, ARHGEF9, VEGFA, CD79A, PRUNE2, ANKK1, ARHGAP10, SRGAP2C, KBTBD3, AFG2B, GSTT2, DEF8, SH2B3, NIPAL4, UBE3B, C1QTNF6, GABPB1, PDK1, ADM2, CXCL2, RUNX3, GGTLC1, LUZP1, FAM178B, ERC2, ANO2, MAGEA6, PPP1R14A, CLMP, MAP2K6, MACROD2, CENPP, NPAS2, NCCRP1, LACC1, FGF9, GALNT5, BDH1, MXRA5, CENPH, RILP, ELL3, CLASRP, RIMKLA, OAF, WIPI2, TPM2, FBLN1, CMTM1, SP8, APOL2, MYH3, PLEKHA4, SELENOW, PRC1, IGFBP6, BATF, C12orf75, NFKBIZ, CST3, LTK, NEK6, ABHD6, SERPINB1, TMEM278, PPAN, IRF1, NUP188, FBLN2, UGT1A8, EPOP, FAM222A, COL11A2, SLC27A3, KRTAP1-4, SERPINA5, INF2, IFIT2, TRIM54, MBNL3, MX2, INA, SYNPO, LRP8, ZNF540, TNIP2, ODR4, PEX11B, ZNF669, GRAMD1A, OSCP1, ZMYM5, NIBAN2, MT1G, PFKFB4, RELL1, DLG2, TARS3, PXDN, ZHX3, GJD3, PARP6, ZNF124, C3, PDS5A, SMIM3, SYF2, CYS1, CDC25A, REEP6, SORL1, REV3L, SOCS2, PDE9A, ARID5B, LRTOMT, PSMC2, ACSS1, ST6GAL1, INPP5E, ANXA3, GYS1, NECTIN2, BID, BACH1, SGSH, SPRR2F, TMEM132A, TSTD3P, CDKN2A, PMEPA1, SCX, BRI3, VCY, GNA12, WDR90, CEACAM5, S100A2, IGFLR1, GPC4, PLSCR1, BRD3, BCLAF1, CYP1B1, ITGA5, RNF24, BTG3, ZNF234, S100A3, CCDC144A, FZD10, ZFAND5, SELENON, DENND2B, CENPF, INO80, ZSCAN2, SOAT1, LETM1, RTTN, ITPKB, RNF222, EPHX2, DYTN, OLFML2A, COL27A1, PIK3IP1, DCLK1, MAB21L4, DHRS11, SCARB1, TRIM13, F2R, ROBO2, SLC16A7, KCNMB2, SMYD2, CGAS, PRR12, BEST2, ABCC1, KLK7, NFIA, MUC1, CLK1, RHOBTB2, FGGY, CD83, PHACTR1, ACKR5, GPD1L, STING1, ADAMTSL4, LMO2, BYSL, NEDD4L, HMGN5, LAT, OR4D6, CXCL5, PHLDA1, MTHFD1L, ACSL4, LRRC37B, BEST3, C1orf167, RNF217, ITPKA, FXYD1, PLAUR, GCNT3, SLC5A3, ANXA9, MT1B, ELOA, CA14, RRP1, C1orf159, DEFB4A, ALDH1A1, H4C11, PANK1, TMEM171, TRIOBP, ARHGEF28, TP53BP2, UGT1A6, UBE2J1, SLC5A10, HDHD2, OLFM1, EDARADD, CD36, STRA6, PIGL, SOCS1, USP25, H2AC19, H2BC12, OGDHL, NRG2, B3GNT7, LYG1, FPGS, S100A12, YTHDF3, SMAD3, SLF2, PLOD2, DEPP1, HPGD, APTX, CALHM6, PAQR4, SERPINA6, SERF2, RER1, NUPR2, MXRA7, VPS36, TNFAIP8, MAP3K14, DHX37, NOL6, RRP15, SON, AHNAK2, KBTBD7, HSPA1B, GTPBP4, LARP1B, CIMAP1B, KDM3A, NT5C3B, EEF1A2, ZBTB7C, ERV3-1, P2RX4, FECH, KRT6C, CCR7, HSPA14, PRPS2, FILIP1L, ERMP1, DHRS9, KLHL7, ANKRD46, ATAD3C, IL15, MTFR2, RHBDF2, SQOR, PAG1, MROH7, WDHD1, GOLGA8A, EFCAB3, PRR22, ARL9, MED10, MYLIP, RNF212, PARD6A, NPHS2, PPME1, H4C4, LAYN, TXNRD2, GRP, MAPT, GNE, STRN, WBP4, TRIP10, NCAPH2, PRRX2, PIEZO1, NRP2, PMVK, ZNF652, LTBR, IFRD1, CLN8, H1-7, ABCG1, CMPK2, ESF1, PUM3, OASL, PAIP2B, HLF, KIRREL2, PRMT5, NPDC1, BEGAIN, SLC4A5, PITX1, IL23A, NEURL2, ASPH, ZNF280D, SMAD9, TLR3, SPOCK1, WIPI1, TNFSF9, MARCO, ARHGAP25, RIN3, GRAMD1B, IL17RD, CD86, SPRR1B, ISY1-RAB43, ACP3, TMEM176A, CST5, LRP4, F13A1, COL9A3, C1RL, EGLN3, RPP30, TRMT61A, PEX6, SLC9B1, PER3, DBT, DRAM1, SPAG5, DRD2, CCDC34, APOL3, ORAI1, ZNF573, TIMM23B, SEC16B, SLC4A3, DDIT4, ARHGAP11B, NISCH, PIEZO2, IFNAR2, TNFRSF6B, ETV5, ZC3H12A, SACK1C, CLEC1A, AAK1, ESRRG, FIBCD1, ZNF671, CCDC24, RCBTB1, DDX21, CYRIB, ADAM33, DRP2, LAMA1, FBXL22, KANSL2, CXCL17, ADA, MTUS2, SLK, HSF4, TBCK, MMP23B, SMUG1, PDPN, LAMP3, ABL2, SPP1, SPRR2D, RBBP8NL, KHDRBS3, FAM89A, MMP15, ZNF157, FABP6, PSD, ACOXL, HK2, LAMC3, NAMPT, PIM3, KLHL17, TMEM248, ZSCAN5A, CCDC160, KRT17, PNO1, MPZ, CHAF1B, PPARGC1B, RBAK, DERL3, SNX32, RSAD2, MYO19, CX3CR1, HLA-A, SLC45A3, PPP1R12B, ZNF148, ERVMER34-1, UTF1, ORMDL3, E2F5, TBC1D16, CDK3, QTRT1, FUT6, EXOC7, MOK, RGS5, GALNT1, PVR, SPRR1A, CHST8, DDX43, XPNPEP1, SNRPA1, NOP2, SGK3, KLF7, ARFGEF3, FRAT2, LDOC1, NBPF14, CA6, FMO1, GLS, SERPINB2, STK38L, COX6B2, TWF1, KIF15, SLC2A14, AK2, ESS2, PRP4K, TSC22D3, CFAP97D1, RPLP0, KLK8, CERS4, ETNK1, KRT23, TIPIN, LRP2, TMEM91, SLTM, SMN1, DPEP3, STX1A, SUSD2, PLAAT4, REPS2, PTBP2
Column: iovs-63-8-7_s005.xlsx-mRNA_stroma-GeneSymbol
Caption: respectively. A complete list of deregulated mRNAs in epithelium and stroma is shown in **Supplementary Table S5**  Supplement 5

Genes (7): NANOG, AKT3, DAPL1, DHRS9, S100A8, SFRP1, GAPDH
Column: iovs-63-8-7_s001.docx-0-Targeted_mRNA_transcript
Caption: KC grading of the included corneas according to Belin and Duncan20 are given in **Supplementary Table S1**  Supplement 1

Paper: PMC9284461
